Paper: PMC12836965
Source: Rummagene, which extracts columns of genes from supplementary tables. Genes are given as human symbols even where the study used another organism, and not in the table's order.

Column: Table_1.XLSX-Table_S1-Table_S1_Primer_sequences_for_RT-qPCR
Genes (7): CD209, ENPEP, FRMD1, GAPDH, GPR83, KCNJ5, SFN

Column: Table_1.XLSX-qPCR-Unnamed_0
Genes (6): CD209, ENPEP, FRMD1, GPR83, KCNJ5, SFN
